Gene lists read by software from the paper's tables and supplementary files (Rummagene). Names were converted to human gene symbols, whatever the organism studied; row order is not kept.

Genes (6): GPD1L, HMGB1, JUP, KRT80, RNF114, TMEM63A
Column: v1.xml-Table_1-Protein_with_altered_fate

Paper: PMC13579142
